Gene lists read by software from the paper's tables and supplementary files (Rummagene). Names were converted to human gene symbols, whatever the organism studied; row order is not kept.

Genes (6): ADRB3 ADRB1 INS LPL SLC2A4 PPARG
Column: 40246_2019_239_MOESM1_ESM.xlsx-工作表1-Target_Gene
Caption: to become new targets for drug therapy for obesity. In this study, we identified **1**  Additional file 1. Candidate drugs targeting genes associated with brown fat or white fat browning. (XLSX 24 kb)

Paper: PMC6836481
